Paper: PMC10820337
Source: Rummagene, which extracts columns of genes from supplementary tables. Genes are given as human symbols even where the study used another organism, and not in the table's order.

Column: mmc1.pdf-0-Protein; mmc4.pdf-56-Protein
Genes (24): GPI, HEXA, HEXB, B4GALT1, ALDH3A2, GNS, ENO2, ALDH2, HK2, ALDH7A1, ADH5, DLAT, ALDOA, ACSS2, ALDH3A1, GALM, HKDC1, ENO1, ACSS1, DLD, GLB1, ADH6, HS2ST1, FBP1

Column: mmc1.pdf-0-Protein_1; mmc4.pdf-56-Protein_1
Genes (20): PGAM1, PGK1, PDHB, PGM2, LDHA, PDHA1, LDAH, PGM1, PFKL, TPI1, PFKM, NAGLU, PIGU, PKM, LDHB, PCK2, PIGT, PFKP, SGSH, MINPP1

Column: mmc1.pdf-0-Protein_2; mmc4.pdf-56-Protein_2
Genes (13): UGT1A10, TKT, RPIA, PGD, TALDO1, UGP2, PRPS1, UGDH, DERA, RPEL1, G6PD, UGT2B17, DCXR

Column: mmc1.pdf-0-Protein_3; mmc4.pdf-56-Protein_3
Genes (19): SDHB, SUCLA2, SUCLG2, IDH2, SDHC, FH, IDH3A, DLST, OGDH, IDH1, IDH3B, PC, ACO2, MDH2, ACO1, CS, SDHA, MDH1, SUCLG1
